Paper: PMC8784616
Gene lists read by software from the paper's tables and supplementary files (Rummagene). Names were converted to human gene symbols, whatever the organism studied; row order is not kept.

Column: mmc1.docx-1-Antibody_target
Caption: Supplementary data 1
Genes (9): CD19, CD200, CD38, CD4, CD5, CD8A, FCER2, NCAM1, PTPRC
